Source: Rummagene, which extracts columns of genes from supplementary tables. Genes are given as human symbols even where the study used another organism, and not in the table's order.

Genes (6): NR3C2, CHRNB4, PTPRM, KALRN, CADM2, GK5
Column: main.nxml--Gene
Caption: genome-wide significance (P<5 × 10−8), 12 independent loci reached suggestive significance (5 × 10−8<P<10−5, **Table 1**)  SNPs achieving suggestive association (10−5<P<5 × 10−8) in the meta-analysis of imputed GWAS data. Findings are given for the most strongly associated SNP at each locusUMPSXRN1PCDH10ASSP8RAB18TMEM5KIAA1033PCDH20LOC100131034LOC390612LOC100128219

Genes (8): TFDP2, CHRNA3, DPY19L2, ALDH1L2, ROPN1, PTCHD3, ARHGAP10, LRRC30
Column: main.nxml--Left_gene

Genes (7): RXYLT1, WASHC4, RAB18, XRN1, PCDH10, UMPS, PCDH20
Column: main.nxml--Right_gene

Genes (5): CHRNA5, MAML3, H2BC5, PTPRF, CHRNA4
Column: mmc1.docx-2-Unnamed_5

Paper: PMC7317238
